Paper: PMC4535619
Source: Rummagene, which extracts columns of genes from supplementary tables. Genes are given as human symbols even where the study used another organism, and not in the table's order.

Column: dsv012.pdf-1-Group
Genes (10): WIPI1, BECN1, ATG5, RORC, ULK1, PIK3C3, ATG10, ATG3, ATG13, PIK3R4
